Paper: PMC5669463
Source: Rummagene, which extracts columns of genes from supplementary tables. Genes are given as human symbols even where the study used another organism, and not in the table's order.

Column: emss-73445.nxml--HMEC-1
Caption: HMEC-1 were Tie-2/TEK, ABL2, JAK1, and several MAP kinases (MAPK) (Figure 3 and S5, **Table 2**)  Nilotinib targets obtained in drug-pulldown experiments with HMEC-1 and HUVECGeneFECHFERGNAT3ACOX3MAPK14MLTKKLHL20TEKDDR2MAPKAPK3MAPKAPK2MAPK11TIE1DDR1FYN
Genes (28): EPHA2, PHB2, FYN, KRT9, PRKDC, GCN1, YWHAB, FLOT1, TUBA4A, HSPH1, COG7, COG8, MAP3K20, MAPK9, ABL2, NMRAL1, FECH, XPO7, ATM, PDE1A, PTGES2, MTOR, PCDH9, DDR2, YWHAZ, MAPK11, JAK1, MAPKAPK3

Column: emss-73445.nxml--Unnamed_3
Genes (22): YWHAG, PIP4K2C, HSPA8, JAK1, YWHAZ, YWHAH, ACOX3, TUBA4A, ABL2, HSPA4, MAPKAPK3, MAPK11, DDR2, MAP3K20, CSK, ACADS, HSPA5, ASPH, YWHAB, HSPA2, FECH, HSPH1

Column: emss-73445.nxml--Unnamed_6
Genes (17): COG8, ABL2, MAPKAPK2, DDR2, TIE1, NMRAL1, FECH, BCAP31, ARFGEF2, PSMD13, ARFGEF1, PCYT1A, PRKDC, ATP5PD, TEK, MAPK11, COG1

Column: emss-73445.nxml--Unnamed_9
Genes (15): MAPKAPK3, MAPK14, KLHL20, FER, MAPK11, MAPKAPK2, DDR2, TIE1, DDR1, FECH, MAP3K20, ACOX3, GNAT3, TEK, FYN
